Paper: PMC2900212 (part 1 of 2)
Gene lists read by software from the paper's tables and supplementary files (Rummagene). Names were converted to human gene symbols, whatever the organism studied; row order is not kept.

Column: pone.0011476.s005.xls-Table_S4a-Ensembl_Code
Caption: we studied the distribution of these parameters in the Prom+ and Cod + genes (**Table S4**)  Data set of the centrality parameters.(0.72 MB XLS)  Click here for additional data file
Genes (183): ABCB6, ACTG2, ACVR2A, AHCY, AKTIP, ALDH6A1, ANAPC1, ANKRD6, AP3B2, AP4E1, APAF1, APEH, APMAP, ARPC3, ASF1A, ATM, BBS7, BCL10, BIRC3, BMAL2, BNIP2, BRD8, BRWD1, BUB1, CA8, CATSPER2, CCDC88A, CD2AP, CD58, CDK5RAP2, CEP290, CETN3, CETP, CHURC1-FNTB, CISD2, CLK4, COPS5, COXFA4, CP, CTPS1, CZIB, DDX17, DDX5, DDX6, DMPK, DPCD, DROSHA, DUT, E2F6, EIF2AK3, EIF3D, EIF3M, EIF4A3, EIF4ENIF1, EMC9, EML3, ENTPD6, EPB41L5, EXOC7, EXOSC1, FLOT2, FNBP4, GAB1, GCSH, GLMN, GNS, GOLGA2, GPBP1L1, GPN3, HEATR1, HSCB, INVS, IPO11, JAK2, KCNMB1, KLHDC3, KRT19, KRT85, LAMA3, LMNB1, LRIF1, LRPPRC, LRRK1, LTA4H, LUC7L2, MAML3, MANF, MAP2K6, MAP3K8, MEA1, MED30, MGST3, MKKS, MLX, MRPL57, MTHFD1, MTIF2, MTMR6, MYRIP, NAPA, NCK1, NDC80, NEK7, NOA1, NRCAM, NUAK1, NUDT21, OGG1, OLA1, ORC5, P4HB, PAIP1, PCNT, PDHX, PFDN6, PFKM, PHAF1, PLGRKT, POLR2B, PPP2R5E, PRKAA1, PRKRA, PRMT5, PSD4, PSMB2, PSMC4, PTPRG, PTPRH, RANBP1, RBBP5, RBBP8, RBM4B, RCHY1, RER1, RERE, RHO, RPS23, RSRC2, RTKN, SEC61B, SECISBP2, SERPINI2, SGMS1, SH3YL1, SHMT1, SKA3, SLC35E1, SLC3A2, SON, SORD, SRF, SRSF3, STAG1, STIM2, STRADB, STRAP, STRN, STXBP5, SUGT1, TAP1, TCP1, TERF2, TGS1, TIA1, TMEM9B, TNFRSF19, TOP2A, TOP3A, TPD52L1, TRAF1, TRIM27, TRIM74, TSNAX, UBA5, UFL1, UQCC2, VCP, VIM, WASHC2C, YY1, ZBTB16, ZNF32, ZNF473

Column: pone.0011476.s005.xls-Table_S4b-Ensembl_Code
Caption: we studied the distribution of these parameters in the Prom+ and Cod + genes (**Table S4**)  Data set of the centrality parameters.(0.72 MB XLS)  Click here for additional data file
Genes (2088): A2M, AAGAB, AAMP, AARS1, AASDHPPT, ABCA1, ABCB5, ABCD2, ABCD3, ABCD4, ABCF3, ABCG5, ABHD16A, ABI1, ABI2, ACAD8, ACD, ACIN1, ACLY, ACOT13, ACOT2, ACOT8, ACP3, ACSL3, ACSS2, ACTR1A, ACTR1B, ACTR2, ACTR3, ACTR5, ACTR8, ADAM15, ADAM9, ADAP2, ADCY8, ADNP, ADPGK, ADPRS, ADRA1A, AFAP1L1, AFG3L2, AFP, AGA, AGGF1, AGK, AGTRAP, AHCTF1, AHCYL2, AHSA1, AHSG, AJUBA, AK2, AK6, AK9, AKAP1, AKAP6, AKAP8, AKAP9, AKIRIN2, AKR1C3, ALB, ALCAM, ALDH18A1, ALDH3A2, ALDH7A1, ALK, ALX1, AMBP, ANAPC10, ANAPC2, ANK2, ANKS1A, ANKS3, ANKZF1, ANXA1, ANXA7, ANXA9, AOAH, AP1M1, AP2B1, AP2M1, AP3D1, AP4B1, APBB2, APC, APEX1, APLP1, APOA2, APP, APPBP2, APPL2, ARF4, ARFGEF1, ARHGAP1, ARHGAP18, ARHGAP44, ARHGEF39, ARHGEF40, ARHGEF5, ARID1A, ARID4A, ARID5B, ARL1, ARL8B, ARMC10, ARMC2, ARMC6, ARMC8, ARPC2, ASAH1, ASAP1, ASB16, ASCC2, ASCC3, ASH2L, ASIC2, ASNS, ASPM, ASXL1, ATF2, ATF4, ATF7IP, ATG12, ATG16L1, ATG3, ATIC, ATP1A1, ATP1B3, ATP5F1C, ATP5MC3, ATP5MK, ATP5PB, ATP6V0D1, ATP6V1H, ATRIP, ATRN, ATXN2, ATXN7L1, ATXN7L2, AURKA, AZI2, B2M, BARD1, BARHL1, BATF, BAZ2B, BBS1, BBS2, BCAR3, BCCIP, BCKDHB, BCL2A1, BCL2L11, BCLAF1, BCR, BECN1, BET1, BFAR, BHMT, BIN1, BIRC5, BIRC6, BKGD, BLM, BLMH, BLOC1S1, BLOC1S6, BNIP3L, BORA, BPIFA1, BPIFB3, BRAP, BRCA2, BRD1, BRD7, BRF2, BRIX1, BRMS1, BRPF3, BSDC1, BTBD10, BTF3, BUB1B, BUB3, BZW2, C10orf88, C11orf16, C11orf58, C11orf65, C18orf54, C1QA, C1QC, C1orf116, C21orf91, C2CD5, C4orf17, C6orf62, CA2, CAAP1, CACNA1A, CACNA1G, CACNA1I, CACNA2D2, CACNB1, CACNB3, CACNB4, CACYBP, CADPS, CADPS2, CALCA, CALM3, CALU, CAMK2A, CAMK2D, CAND1, CAPN2, CAPN7, CARD9, CASP8, CATSPER1, CATSPERT, CBL, CBLB, CBR1, CBR3, CBS, CBX5, CCAR2, CCDC106, CCDC112, CCDC14, CCDC17, CCDC174, CCDC24, CCDC28A, CCDC42, CCDC47, CCDC50, CCDC59, CCDC6, CCDC93, CCHCR1, CCL11, CCN4, CCNA2, CCNB1, CCNB1IP1, CCNB2, CCNC, CCND1, CCNDBP1, CCNH, CCP110, CCT5, CCT6A, CCT7, CD164, CD244, CD27, CD3E, CD4, CD44, CD48, CD63, CDC14B, CDC23, CDC25A, CDC25C, CDC27, CDC42BPA, CDC45, CDC5L, CDC6, CDC7, CDC73, CDCA3, CDCA8, CDCP1, CDH24, CDK1, CDK12, CDK17, CDK4, CDK5, CDK5RAP1, CDK5RAP3, CDK6, CDK7, CDK8, CDKN1A, CDKN1B, CDKN2A, CDKN2C, CDKN2D, CDKN3, CEMIP, CENPC, CENPE, CENPO, CEP126, CEP135, CEP152, CEP192, CEP250, CEP350, CEP55, CEP57, CEP57L1, CEP63, CEP70, CEP97, CEPT1, CFAP263, CFAP53, CFAP91, CFDP1, CFLAR, CFTR, CGN, CHD2, CHEK1, CHEK2, CHFR, CHMP2B, CHMP4B, CHMP7, CHN1, CHP1, CHRNA7, CHST1, CHTOP, CIAPIN1, CIBAR1, CIDEA, CIP2A, CIRSR, CKAP2, CKAP5, CKMT2, CKS2, CLASP1, CLASP2, CLCA2, CLCN3, CLDN1, CLEC3B, CLK1, CLK3, CLNS1A, CLSTN1, CLTA, CLTB, CLTC, CLU, CMTM2, CMTM6, CMYA5, CNDP2, CNIH4, CNMD, CNNM3, CNOT10, CNOT2, CNOT3, CNOT7, CNOT9, CNP, CNTROB, COIL, COL20A1, COL23A1, COL9A2, COMMD10, COMMD3, COMMD8, COP1, COPA, COPB1, COPB2, COPE, COPG1, COPS2, COPS3, COQ9, COX17, COX6C, COX7A2L, CPA1, CPE, CPN1, CPNE3, CPNE6, CPSF4, CPSF6, CPVL, CRABP1, CRB1, CREBZF, CRIPT, CROT, CRY1, CRY2, CRYAB, CRYBB3, CRYZ, CSE1L, CSMD2, CSNK1A1, CSNK2B, CSTF1, CTNNBL1, CTSE, CTSK, CTTNBP2, CUL2, CUL4A, CUL5, CUL7, CUL9, CUTA, CUTC, CYB561D2, CYB5A, CYB5R3, CYLD, CYP4A11, CYP4B1, CYRIB, CYTH2, CYTH3, DAPK1, DARS1, DAZL, DBF4, DCAF10, DCAF8, DCC, DCK, DCP1B, DCTN3, DCTN4, DDIT4L, DDX11, DDX20, DDX24, DDX39A, DDX39B, DDX41, DDX49, DDX50, DDX54, DDX56, DEAF1, DEDD, DEF6, DENR, DEPTOR, DERL1, DES, DGKI, DHX15, DHX16, DHX29, DHX30, DHX36, DHX38, DHX58, DHX9, DIS3, DLG1, DMRTB1, DNAH1, DNAH5, DNAH7, DNAJA1, DNAJB6, DNAJC11, DNAJC7, DNAL4, DNALI1, DNASE1L2, DNM1, DNMT3A, DNPH1, DNTT, DOCK2, DOCK3, DOCK4, DOCK5, DOK2, DPT, DPYSL3, DPYSL5, DRG2, DSG1, DSN1, DTL, DTX3L, DUSP6, DXO, DYNC1H1, DYNC1I1, DYNC1I2, DYNC1LI2, DYNLRB1, DYRK1B, DZANK1, DZIP1, E2F2, E2F4, E2F5, E2F7, EAF1, EAF2, ECPAS, ECT2, EDEM1, EDEM2, EDN1, EED, EEF1A2, EFEMP1, EFNA1, EFTUD2, EGFR, EGLN1, EGLN3, EGR2, EHF, EIF2B2, EIF2B4, EIF2S1, EIF2S2, EIF3B, EIF3E, EIF3G, EIF3I, EIF3K, EIF4A2, EIF4E2, EIF4G1, EIF5B, ELAC2, ELL3, ELMO1, ELOC, ELP1, EMC1, EMC2, ENTR1, ENY2, EPDR1, EPHA2, EPHA3, EPHB6, EPHX2, EPS8, EPX, ERAP1, ERBB3, ERBB4, ERCC8, ERG, ERG28, ERLEC1, ERLIN1, ERP29, ERP44, ESYT1, ETF1, EVA1A, EVI5, EWSR1, EXO1, EXOC1, EXOC5, EXOC6, EXOSC2, EXOSC3, EXOSC7, EXOSC8, EXOSC9, EXTL1, F2, F2RL2, F3, FADD, FADS1, FAF1, FAF2, FAM124A, FAM13C, FAM161A, FAM219A, FAM53C, FAM76B, FANCL, FAR1, FARSA, FARSB, FAS, FASLG, FASTK, FASTKD2, FAU, FBLN1, FBLN5, FBXO25, FBXO28, FBXO4, FBXW11, FBXW2, FBXW8, FCGR2B, FCHO1, FDPS, FECH, FEN1, FERMT3, FEZ1, FGD2, FGFBP1, FGFR1, FGFR1OP2, FGG, FH, FHIP1B, FHL5, FHOD1, FIP1L1, FKBP1A, FKBP3, FKBP6, FLACC1, FLNC, FMNL1, FNBP1L, FNTA, FOXG1, FOXJ3, FRA10AC1, FRMD5, FRMD6, FSCN1, FSHB, FSHR, FST, FSTL1, FTH1, FTSJ3, FUBP1, FUBP3, FUS, FXR1, FXYD3, FYB1, FYB2, G3BP1, G3BP2, GABARAPL1, GABARAPL2, GABPA, GAD1, GADD45A, GAK, GALM, GANAB, GAPDH, GAPDHS, GARS1, GART, GBE1, GBF1, GC, GCA, GCC2, GCH1, GCHFR, GCKR, GCLM, GCN1, GEM, GFM1, GFPT1, GIGYF2, GIN1, GIPC2, GKAP1, GLG1, GLO1, GLUL, GMFB, GMPPA, GMPS, GNAI1, GNAI3, GNB4, GNB5, GNG12, GNL2, GNPDA1, GOLGB1, GOPC, GORASP2, GOT1, GPATCH8, GPD1, GPN1, GPSM2, GRAP2, GRB7, GRIP2, GRPEL1, GSDME, GSK3A, GSKIP, GSTM1, GSTO1, GTF2A1, GTF2A2, GTF2B, GTF3A, GTF3C1, GTF3C3, GTF3C4, GTF3C5, HACD3, HACE1, HACL1, HADHA, HAT1, HAUS2, HBP1, HCLS1, HDAC11, HDAC2, HDAC3, HDGFL2, HEATR3, HECTD1, HERPUD1, HEXA, HEXD, HEY2, HEYL, HGF, HGFAC, HIBCH, HID1, HIF1A, HINFP, HINT1, HIPK2, HIRIP3, HJURP, HK2, HLTF, HMG20A, HMGA2, HMGCL, HMGCR, HMGCS1, HNF1A, HNRNPC, HNRNPDL, HNRNPH1, HNRNPLL, HNRNPU, HNRNPUL1, HOOK1, HOXA9, HOXB6, HOXB9, HOXC8, HOXC9, HPCAL4, HPF1, HPX, HSD17B11, HSF4, HSP90B1, HSPA13, HSPA4L, HSPA9, HSPBAP1, HSPD1, HSPE1, HSPH1, HTRA2, HUS1, HYAL3, HYI, IARS1, IARS2, IBTK, ICA1, ICAM3, IDH1, IDO1, IFFO1, IFT20, IFT25, IFT38, IFT57, IFT88, IGF2BP1, IGF2R, IGFBP3, IKBKB, IKZF3, IKZF4, IL13, IL17B, IL1A, IL1B, IL1RAP, IL1RN, IL5RA, IL6, IL6R, IL7, IL7R, ILK, INA, INCENP, ING3, ING5, INO80B, INO80D, INO80E, INTS15, INTS6, IP6K1, IPO13, IPO4, IPO8, IQCN, IQGAP1, IQGAP3, IRAK3, IRAK4, IRF1, IRGQ, ISCU, ITCH, ITFG2, ITGA4, ITGB1BP1, ITGB5, ITIH2, ITPK1, ITPKB, IVNS1ABP, JADE1, JAKMIP2, JDP2, JMJD1C, KARS1, KAT14, KATNAL1, KATNIP, KBTBD3, KBTBD4, KCNAB1, KCND2, KCNJ2, KCTD17, KCTD3, KDM4A, KEL, KHDRBS1, KIAA1191, KIAA1549L, KIF11, KIF14, KIF15, KIF18A, KIF20B, KIF23, KIF5B, KIF6, KIFAP3, KIFC3, KITLG, KLC2, KLF10, KLF6, KLHDC2, KLHL12, KLHL42, KLHL8, KNSTRN, KNTC1, KPNA1, KPNA4, KPNA5, KPNB1, KRI1, KRR1, KRT15, KRT2, KRT20, KRT32, KRT36, KRT7, KRT82, KRT9, KRTCAP2, L3MBTL2, LAMA4, LAMB1, LAPTM4A, LARP1, LARP4B, LAT2, LBR, LCMT1, LCP2, LDB3, LDHA, LDHAL6B, LEF1, LENG1, LGALS3, LGALS8, LIN9, LIPE, LIPG, LIPM, LLPH, LMAN1, LMO3, LNX1, LONP1, LOXHD1, LPL, LRBA, LRP4, LRRC1, LRRC40, LRRC59, LRRC7, LRRCC1, LRSAM1, LSM3, LSM6, LSM8, LTF, LUM, LXN, LY96, LYAR, LZTR1, MAD1L1, MAD2L1, MAF1, MAGOH, MALL, MALSU1, MALT1, MAN2C1, MAP1B, MAP2K1, MAP2K3, MAP2K4, MAP2K5, MAP3K11, MAP3K2, MAP3K20, MAP3K7, MAP4K1, MAP4K3, MAP4K5, MAPK13, MAPK14, MAPKAP1, MAPRE2, MARCHF3, MARCHF7, MARK3, MAX, MBD1, MBD5, MBIP, MCC, MCCC2, MCM10, MCM3AP, MCM4, MCOLN1, MCPH1, MCRS1, MDM2, MEAF6, MEAK7, MECOM, MED10, MED13, MED17, MED23, MED24, MED25, MED27, MEST, MET, METTL17, METTL18, MFAP1, MFSD1, MGRN1, MIA2, MINDY3, MKI67, MKLN1, MKNK1, MLF1, MLH1, MLKL, MLLT10, MLLT3, MME, MMP2, MNS1, MOCOS, MOGS, MORF4L1, MOV10, MPC1, MPC2, MPDU1, MPP3, MPPED2, MRC2, MRPL13, MRPL19, MRPL40, MRPS10, MRPS16, MRPS18B, MRPS22, MRPS24, MRPS25, MRPS27, MRPS5, MRPS7, MRPS9, MRTO4, MSANTD2, MSH6, MSMO1, MTDH, MTF1, MTF2, MTHFD1L, MTHFR, MTMR2, MTOR, MTREX, MTSS1, MTX1, MUC13, MVK, MYBL1, MYC, MYCBP2, MYCN, MYD88, MYH13, MYH14, MYH2, MYH8, MYL12A, MYL4, MYL6B, MYLK, MYLK2, MYLK3, MYO1A, MYO1C, MYO3A, MYO3B, MYO9B, MYOCD, MYOT, NAA15, NAA25, NADSYN1, NAP1L1, NAT10, NAT9, NAV2, NBAS, NBN, NBR1, NCAPD2, NCAPG, NCAPH, NCBP1, NCBP2, NCDN, NCF2, NCF4, NCLN, NCOA2, NCSTN, NDUFA6, NDUFB1, NDUFB4, NDUFB6, NDUFB9, NDUFS1, NDUFS2, NDUFS8, NECAP2, NEDD4, NEDD8, NEK11, NEK3, NEK6, NEK8, NEK9, NELFCD, NELFE, NELL2, NF2, NFAT5, NFKBIB, NFYA, NHERF1, NIN, NIPBL, NIPSNAP3A, NIT1, NKD1, NKX2-3, NME7, NMI, NNT, NOAZFP, NOD1, NOL11, NOL8, NOLC1, NOS1AP, NPRL2, NPVF, NR1H3, NR5A2, NRAS, NRDE2, NSFL1C, NSUN2, NT5DC2, NTN4, NTNG2, NTRK1, NUDT1, NUDT14, NUF2, NUMBL, NUP107, NUP133, NUP153, NUP160, NUP205, NUP214, NUP54, NUP98, NVL, NXF1, NXT1, NYNRIN, OAT, ODAD4, OGA, OGFR, OGN, OLFML3, OPRK1, OPTC, ORC1, ORC2, ORMDL1, OS9, OSBPL1A, OSBPL3, OSGEP, OSTF1, OTUD4, OTULIN, OTX1, OTX2, OVGP1, OXSR1, P2RX7, P3H1, P4HA2, PAAF1, PABPC1, PACSIN3, PADI4, PAFAH1B2, PAICS, PAK5, PANK2, PANK4, PAPOLA, PAPSS2, PARK7, PARP11, PARP12, PASK, PAWR, PAX2, PAX3, PAX5, PBK, PBLD, PBRM1, PCCB, PCDH9, PCM1, PCMT1, PCSK5, PDCD10, PDCD11, PDCD2, PDCD4, PDCD6IP, PDIA5, PDK2, PDLIM5, PDXK, PEF1, PEG3, PELI1, PEX13, PEX3, PFDN2, PFDN4, PFKFB2, PFN1, PFN2, PGAM1, PGAP1, PGR, PHACTR2, PHB1, PHC3, PHKB, PHYHIP, PI4K2B, PI4KB, PICK1, PIGR, PIGT, PIK3CG, PIK3R3, PIK3R5, PIN1, PIP, PIPOX, PITPNB, PITX1, PIWIL4, PKMYT1, PKP2, PLA1A, PLAA, PLAC8, PLAUR, PLCD4, PLCG1, PLCG2, PLEKHA4, PLEKHG4, PLEKHJ1, PLEKHO1, PLG, PLRG1, PLSCR3, PLXNB1, PML, PMVK, PNKD, PNMA1, PNN, PNO1, POLA2, POLB, POLD2, POLD3, POLDIP2, POLI, POLR1A, POLR1B, POLR1E, POLR2C, POLR2D, POLR2H, POLR3F, POMP, POT1, POU2F3, PPAN, PPARGC1A, PPFIA2, PPFIA3, PPFIBP1, PPFIBP2, PPIC, PPID, PPIE, PPIH, PPM1E, PPM1F, PPM1G, PPME1, PPP1R10, PPP1R12A, PPP1R13B, PPP1R1B, PPP1R7, PPP1R8, PPP2CB, PPP2R1A, PPP2R1B, PPP2R2B, PPP2R3A, PPP2R5D, PPP3CB, PPP4R2, PPP4R3A, PPRC1, PPT1, PRC1, PRDM1, PRDX3, PREP, PREPL, PREX2, PRF1, PRIM2, PRKAB1, PRKAB2, PRKAG1, PRKCG, PRKCSH, PRKCZ, PRKD1, PRLR, PRMT2IP, PRMT8, PRORP, PRP4K, PRPF31, PRPF38A, PRPF38B, PRPF4, PRPF40A, PRR14, PRR4, PRUNE1, PRUNE2, PSAP, PSAT1, PSD, PSEN2, PSMA2, PSMA3, PSMA4, PSMB1, PSMB7, PSMC5, PSMD1, PSMD3, PSMD7, PSME2, PSME3, PSMF1, PSMG2, PTBP1, PTBP2, PTCD1, PTCD3, PTEN, PTGES3, PTPN1, PTPN11, PTPN13, PTPN14, PTPN22, PTPN23, PTPN4, PTPN6, PTPN7, PTPRB, PTPRN, PUF60, PUS7, QARS1, QDPR, QRICH2, QTRT2, R3HCC1, RAB11FIP1, RAB11FIP2, RAB14, RAB21, RAB25, RAB3A, RAB3GAP2, RAB3IL1, RAB3IP, RAB5A, RAB8B, RABAC1, RABGAP1, RABGGTB, RABIF, RAC2, RACGAP1, RACK1, RAD21, RAD50, RAD51AP1, RAD51C, RAD54B, RADIL, RALGAPB, RAMP3, RANBP9, RAPGEF2, RARS1, RARS2, RASA1, RASSF1, RB1, RB1CC1, RBBP6, RBCK1, RBFOX1, RBM11, RBM17, RBM25, RBM42, RBM48, RBM5, RBSN, RBX1, RCAN1, RCN1, RCN2, RCN3, RCVRN, REN, RESF1, REST, REXO2, RFC1, RFC2, RFC3, RFC4, RFC5, RFWD3, RFX6, RFX7, RGR, RGS1, RHEB, RHOC, RHOT1, RHOU, RICTOR, RIGI, RIMS2, RIN1, RING1, RIOK3, RIPK3, RIT2, RND3, RNF10, RNF114, RNF123, RNF125, RNF144B, RNF146, RNF167, RNF213, RNF25, RNF31, RNF40, RNF6, RNGTT, RO60, ROBO3, ROCK2, RPA2, RPAP2, RPE, RPF2, RPL18, RPL19, RPL23, RPL27A, RPL37, RPN2, RPP30, RPP38, RPRD1B, RPRD2, RPS14, RPS29, RPS5, RPS6KA4, RPS6KB1, RPS6KC1, RPUSD2, RRAS2, RRM1, RRP12, RRP1B, RSBN1, RSF1, RSKR, RSRC1, RTCB, RTF1, RTKN2, RTN3, RTN4, RTN4IP1, RTRAF, RUNX1, RUNX1T1, RUVBL2, RWDD1, RWDD2B, RWDD3, RWDD4, RXRB, RXRG, S100A1, S100A13, S100A3, S100A6, S100B, SAA4, SAFB, SAFB2, SAG, SAMD4A, SAMHD1, SAMM50, SAP30, SAP30BP, SART3, SASS6, SAYSD1, SCARB1, SCFD1, SCG5, SCGN, SCIN, SCN2A, SCYL3, SDCBP2, SDCCAG8, SDHB, SDHD, SDSL, SEC16A, SEC23A, SEC23IP, SEC24A, SEC24C, SEC24D, SEC31A, SEC61A1, SEC61A2, SEC62, SEC63, SEL1L, SELENOS, SELP, SENP2, SEPTIN2, SERBP1, SERINC3, SERPINA1, SERPINA3, SERPINA5, SERPIND1, SERPINE1, SETDB1, SETDB2, SETX, SF1, SF3A1, SF3A3, SF3B1, SF3B2, SF3B3, SF3B4, SFSWAP, SFXN1, SFXN3, SFXN4, SGCE, SGF29, SGO1, SGTB, SH2D3C, SH2D4A, SH3BP1, SHC3, SHCBP1, SHPRH, SIKE1, SIN3A, SINHCAF, SIRAL1, SIRT1, SIRT2, SIRT3, SIX1, SKA1, SKIC8, SKP2, SLA2, SLC16A8, SLC1A5, SLC23A1, SLC24A1, SLC25A1, SLC25A11, SLC25A12, SLC25A3, SLC25A36, SLC25A4, SLC29A1, SLC2A1, SLC2A4, SLC30A7, SLC38A2, SLC39A7, SLC40A1, SLC4A1AP, SLC51A, SLC5A1, SLC6A9, SLC9A2, SLCO2A1, SLIRP, SLIT2, SLK, SLMAP, SLU7, SMAD1, SMAD3, SMARCA5, SMARCE1, SMC2, SMC3, SMC4, SMO, SMPDL3A, SMTN, SMUG1, SMYD3, SNAP25, SNAP91, SNAPC5, SNCAIP, SNCG, SNF8, SNIP1, SNRK, SNRNP40, SNRNP70, SNRPA, SNRPA1, SNRPB2, SNRPD3, SNRPF, SNRPN, SNTA1, SNTB2, SNW1, SNX17, SNX19, SNX20, SNX4, SORBS2, SORT1, SOS2, SOX30, SP110, SP3, SPACA9, SPAG8, SPAST, SPATA46, SPC25, SPEF2, SPG21, SPHK2, SPHKAP, SPINDOC, SPINK7, SPMIP5, SPMIP9, SPOCK2, SPOP, SPP1, SPTA1, SPTAN1, SPTBN2, SPTLC1, SPTLC2, SQOR, SQSTM1, SREK1, SRI, SRPK1, SRPRA, SRPRB, SRRM2, SRSF11, SSBP1, SSR1, SSR3, SSX2IP, ST13, STAMBP, STAMBPL1, STAR, STARD13, STARD9, STAT2, STAT3, STAT4, STAT5A, STAT6, STC2, STIP1, STK36, STK38, STK38L, STMN1, STMN4, STN1, STOM, STRIP1, STRIP2, STT3A, STT3B, STX18, STX5, SUB1, SUCO, SUDS3, SUFU, SULT1E1, SUMF2, SUPT16H, SUPT20H, SUPT3H, SUPT4H1, SUPT5H, SURF4, SWAP70, SYT4, SYVN1, TAC1, TAF10, TAF11, TAF2, TAGLN, TAGLN2, TAOK2, TAP2, TARS3, TAX1BP1, TBC1D19, TBC1D4, TBK1, TBP, TBR1, TCAF1, TCAP, TCERG1, TCL1A, TCOF1, TDG, TDRD1, TEK, TEKT4, TERF1, TERF2IP, TESC, TEX9, TFAM, TFAP2A, TFAP2B, TFAP2C, TFB2M, TFG, TFIP11, TFRC, TGFA, TGFB1I1, TGFB2, TGFB3, TGFBR2, TGIF1, TGM2, TGM3, TGM4, THAP10, THOC1, THOP1, THUMPD3, TIAM1, TIMELESS, TINAGL1, TINF2, TLE3, TLN2, TLR2, TLR4, TM4SF1, TM4SF20, TMA16, TMBIM6, TMCO6, TMED10, TMEM123, TMEM147, TMEM222, TMEM33, TMEM43, TMEM51, TMEM62, TMEM70, TMF1, TMOD3, TMPO, TMPRSS3, TMT1A, TMX1, TNFAIP3, TNFRSF21, TNFSF10, TNIK, TNIP1, TNNI1, TNNI3K, TNPO2, TNPO3, TOE1, TOM1L1, TOMM20, TOMM34, TOPBP1, TP53BP1, TP63, TPGS2, TPM1, TPP2, TPR, TPX2, TRAF3IP3, TRAF6, TRAIP, TRAM1, TRAP1, TRAPPC11, TRAPPC4, TRDMT1, TRIM11, TRIM15, TRIM17, TRIM21, TRIM22, TRIM23, TRIM29, TRIM31, TRIM33, TRIM35, TRIM36, TRIM37, TRIM39, TRIM41, TRIM55, TRIM6, TRIM69, TRIM9, TRIP13, TRIR, TRIT1, TRMT1, TRMT1L, TRPC1, TRPC7, TRPV5, TRRAP, TSEN15, TSG101, TSKS, TSLIG3A, TSLIG3B, TSN, TSPAN3, TTC14, TTF2, TTI1, TTK, TTLL5, TTPAL, TTR, TUBB, TUBGCP4, TULP4, TUT4, TWF1, TXLNA, TXNDC11, U2AF1, U2AF2, U2SURP, UACA, UBA3, UBAP2L, UBE2D4, UBE2G2, UBE2J1, UBE2U, UBE3A, UBE4A, UBE4B, UBL7, UBLCP1, UBR4, UBR5, UBR7, UBTD1, UBXN4, UBXN8, UCHL1, UCHL5, UCK2, UEVLD, UFD1, UFM1, UGDH, UGGT1, UGP2, UHMK1, UHRF2, ULK2, UNK, UPF2, UQCRB, UQCRC2, URB1, UROS, USO1, USP13, USP15, USP18, USP2, USP8, UTP18, UTP20, UTP25, UTRN, VAC14, VAPB, VAV2, VCPIP1, VDAC3, VEPH1, VIL1, VIP, VPS11, VPS13A, VPS18, VPS25, VPS26A, VPS29, VPS35, VRK2, VRK3, VSIR, VSTM2L, VTI1B, VWF, WAC, WARS1, WASL, WDCP, WDR24, WDR35, WDR5B, WDR6, WDR76, WDR77, WDR82, WDR97, WFDC2, WFS1, WHR1, WHRN, WIPI2, WNK2, WNK4, WNT16, WNT7A, WRAP73, WT1, WWP1, XPA, XPC, XPO1, XPO5, XPOT, XRCC4, XRN1, YAP1, YARS1, YIPF4, YTHDF1, YWHAB, ZAP70, ZBTB17, ZBTB32, ZBTB45, ZBTB48, ZC3H10, ZC3H11A, ZC3H12A, ZC3H7B, ZC3HAV1, ZC3HC1, ZCCHC10, ZCCHC17, ZDHHC17, ZDHHC3, ZDHHC6, ZDHHC7, ZER1, ZFAND6, ZFC3H1, ZFYVE16, ZKSCAN7, ZMPSTE24, ZMYND10, ZMYND8, ZNF165, ZNF17, ZNF174, ZNF205, ZNF211, ZNF24, ZNF274, ZNF277, ZNF311, ZNF334, ZNF362, ZNF365, ZNF408, ZNF462, ZNF496, ZNF592, ZNF638, ZNF655, ZNF764, ZNF768, ZNF804A, ZNF862, ZP2, ZRANB2, ZSCAN16, ZSCAN20, ZSWIM2, ZW10
